Paper: PMC3757300
Gene lists read by software from the paper's tables and supplementary files (Rummagene). Names were converted to human gene symbols, whatever the organism studied; row order is not kept.

Column: fncel-07-00139.nxml--Unnamed_0
Caption: and Sutula, 2002; Baulac and Pitkanen, 2008; Pitkänen and Lukasiuk, 2009; Abou-Khalil and Schmidt, 20**1**  Summary of literature regarding transgenic mice with disruptions in vesicular nucleotide transporters (VNTs) in different models of seizures and epilepsy, as well as the known alterations and reorganizations in the expression levels of these VNTs in rodent models for temporal lobe epilepsy (TLE) and in human tissue resected for epilepsy surgeryVGLUT1VGLUT2VGLUT3VEATVNUTVMAT2VAChTVGAT
Genes (7): SLC17A8, SLC17A7, SLC17A5, SLC32A1, SLC17A9, SLC17A6, SLC18A2
